Paper: PMC2715257
Source: Rummagene, which extracts columns of genes from supplementary tables. Genes are given as human symbols even where the study used another organism, and not in the table's order.

Column: gkp441.nxml--Symbol
Caption: βgl–AS treatments were tested using the Student's t-test (two-sided). Levels of expression presented in **Table 1**  Change in gene expression at t: 24 h following treatment of T5 cells with SRA–ASPLAUESR2STC2JUNVEGFSERPINA3ID2THBS1NGFRSLC7A5DLC1KLF5CCNA2CLDN7HMGB1IL6STITGB4TOP2AERBB2MUC1TP53MKI67HPRT1TFF1GAPDHACTBCCND1TGFARPL27PTENCTNNB1CLURPL13ACDKN1BESR1NME1KRT19ITGA6SERPINE1BCL2CTSDGABRPCCNE1KRT18GSNCTSBSERPINB5HSPB1EGFRGATA3FASNFYBIGFBP2CD44BAG1FLRT1IL6R
Genes (57): TP53, THBS1, TFF1, JUN, CLDN7, NFYB, NGFR, ACTB, SERPINB5, ERBB2, SLC7A5, HPRT1, GATA3, CCND1, FAS, CCNE1, STC2, IGFBP2, FLRT1, CTSD, KRT19, PTEN, ITGA6, CLU, CTSB, PLAU, RPL27, MKI67, TGFA, BCL2, NME1, CDKN1B, ID2, VEGFA, EGFR, GSN, ESR2, ITGB4, ESR1, KLF5, CCNA2, DLC1, CD44, GABRP, MUC1, KRT18, SERPINA3, BAG1, CTNNB1, IL6R, HMGB1, IL6ST, TOP2A, RPL13A, GAPDH, SERPINE1, HSPB1
